Source: Rummagene, which extracts columns of genes from supplementary tables. Genes are given as human symbols even where the study used another organism, and not in the table's order.

Genes (625): ABCB1, ABCC4, ABCC9, ACACB, ACADL, ACOT11, ACOX2, ACP3, ACVR2A, ADAM23, ADAM33, ADAMTS1, ADAMTS9, ADCYAP1, ADGRG6, ADGRL2, ADH5, ADRA1A, AFF3, AGR2, AHR, AJUBA, AKAP13, ALDH3A2, ALDH7A1, ALK, ALOX5AP, ALPK1, ANK3, ANKDD1A, ANKRD34B, ANKRD37, ANO1, ANO5, ANO7, ANTXR1, ANTXR2, ANXA1, ANXA2, ANXA6, AOPEP, AOX1, AP1S2, APLF, AR, ARAP2, ARHGAP10, ARHGDIG, ARHGEF17, ARHGEF38, ARHGEF39, ARL10, ARMC9, ARMCX4, ARMH4, ASAP1, ASB2, ASB5, ASCC3, ATP11A, ATP1A1, ATP1B3, ATP8A2, ATP8B2, AUTS2, AZGP1, B2M, BCL11A, BHLHE40, BNC2, BOC, BRD10, BTAF1, BTG3, C12orf42, C14orf39, C1RL, C7, CA13, CACNA1C, CACNA1D, CACNA2D1, CADM2, CADPS, CALD1, CAMK1D, CAMK4, CAV1, CAV2, CBX3, CCDC122, CCDC50, CCDC60, CCDC82, CCN1, CCNB1, CCND2, CCNDBP1, CCNE2, CCT3, CD40, CD44, CD47, CD48, CD59, CD69, CDC14B, CDC37L1, CDC42EP3, CDIN1, CDK6, CDKL1, CDS2, CEACAM1, CELSR1, CENPF, CEP126, CEP55, CFL2, CGREF1, CHGB, CHRAC1, CHRM1, CHRNA2, CIMIP2C, CLCN3, CLIC4, CNN1, CNN3, CNRIP1, COBLL1, COCH, COG3, COL15A1, COL1A2, COL3A1, COL4A2, COL4A3, COL6A3, COPA, CP, CPA6, CPNE4, CPNE7, CRIM1, CRYAB, CSRP1, CTTNBP2, CUBN, CUX2, CYB5R2, CYFIP2, CYP1B1, CYP4V2, CYSLTR1, DCHS2, DENND2B, DES, DHRS12, DKK1, DLG2, DLGAP1, DMD, DMXL1, DNAAF9, DNAH5, DNAJC12, DNAJC15, DOCK1, DOP1B, DPP4, DPYD, DPYS, DPYSL3, DST, DUSP3, ECM2, EDRF1, EFCAB13, EFNA5, EIF3F, EIF3M, ELF3, ELK4, EMCN, ENPP6, ENTREP1, EOGT, EPB41L4A, EPHA3, EPHA5, EPHA7, EPS8, ERAP1, ESCO2, ESD, ETV6, EVA1C, EXOC2, EXOSC8, EXT1, F2R, FABP7, FADS2, FAM110C, FAM124A, FAM221A, FANCA, FAT4, FBLN1, FBXL3, FBXO3, FBXO32, FER, FGF10, FGFR1, FGFR2, FHL1, FHL2, FKBP7, FNDC3A, FNTB, FOXP1, FREM2, FRMD4B, FSTL1, GABRE, GALNT7, GANC, GBP1, GBP2, GCNT2, GFPT2, GFRA1, GGT7, GLB1L3, GLI3, GLIS3, GMPR, GNA14, GNAL, GNAO1, GNPTAB, GOLM1, GPLD1, GPM6B, GPR160, GPRC5B, GREB1, GRIN3A, GSN, GUCY1A2, GULP1, HACD1, HCAR1, HDLBP, HECTD2, HEG1, HEPACAM, HEXA, HFE, HHIP, HLA-E, HMCN2, HNMT, HNRNPLL, HOOK1, HOXB3, HPN, HSPA8, HSPB8, HSPD1, HSPE1, HYDIN, ICA1, ICA1L, IDI1, IFI16, ILK, INKA2, INPP5D, INSIG1, IQGAP3, IRAK3, IRS1, ISL1, ITGA1, ITGA8, ITGA9, ITIH5, ITPR2, JADE2, JAZF1, JPH2, KANK1, KAT6B, KCNAB1, KCND3, KCNMA1, KCNMB1, KDELR3, KHDRBS3, KLF12, KLF6, KLHL14, KRT13, LAMP2, LARP6, LDB3, LEPR, LIMS2, LMO3, LMO4, LMO7, LONRF3, LPAR3, LPP, LRCH1, LRMDA, LRP1, LRRC7, LSAMP, LYPD6B, LZTFL1, MAN1A1, MAP3K1, MAP9, MAST4, MAT2A, MBNL1, MBNL3, MBOAT2, MED14, MEIS1, MET, METTL24, MGP, MICAL2, MICOS10, MIOS, MIPEP, MME, MMRN2, MPPED2, MPZL2, MROH7, MRTFB, MSRB3, MTARC1, MTMR1, MTMR9, MTRFR, MTUS1, MXRA7, MYCBP2, MYLK, MYO3A, MYOF, MYOM2, MYSM1, MYT1, N4BP2L1, NAA16, NAMPT, NCALD, NCAM1, NCAPD3, NDFIP2, NEBL, NECTIN3, NFE2L2, NIBAN1, NIPAL3, NNT, NPNT, NR2F1, NR2F2, NRN1, NRP1, NT5C2, NUP210, OLFML1, OPRK1, OSMR, PABPC4L, PALLD, PALMD, PAPOLG, PARVA, PASK, PBX1, PCGF5, PCM1, PCP4, PDE11A, PDE3A, PDE4B, PDE4D, PDE5A, PDE8B, PDGFC, PDK4, PDLIM1, PDLIM4, PDLIM5, PDZD2, PDZRN4, PELI1, PENK, PEX14, PGM5, PGR, PHF11, PHLDB2, PI15, PIBF1, PID1, PIGO, PIK3R1, PIP5K1B, PIPOX, PLA2R1, PLBD1, PLEKHH1, PLEKHH2, PLIN2, PLP2, PLPP3, PMP22, POLR1C, POLR3GL, POU2F2, PPARGC1A, PPARGC1B, PPIC, PPM1L, PPP1R3B, PPP2CB, PPP2R3A, PRDM5, PRDM6, PREX2, PRICKLE2, PRKCB, PRKG1, PROM1, PROSER1, PRRX1, PRUNE2, PSTPIP2, PTEN, PTGER3, PTGS1, PTPN14, PXDC1, PYGO1, QSER1, RAB27A, RACK1, RAN, RASEF, RASL11A, RBFOX2, RBM43, RBMS1, RBMS3, RBPMS, RCAN1, RDH10, RECK, RETREG1, REV3L, RFX3, RGS2, RHOBTB3, RIC3, RNF180, ROBO1, ROR2, RORA, RPL24, RPL27A, RPS14, RPS3A, RSPO3, RSRC2, RUNX1T1, SAMD12, SBSPON, SCARB2, SCRIB, SCUBE2, SDK1, SDR42E1, SEC62, SEMA3C, SEMA3D, SEMA6A, SEMA6D, SESTD1, SETBP1, SETDB2, SFRP4, SGSM1, SH3BGRL, SH3PXD2B, SH3RF2, SHISA9, SHROOM3, SIK1, SLC17A4, SLC20A2, SLC22A4, SLC26A4, SLC2A4, SLC38A11, SLC45A4, SLC9A2, SLC9A9, SLCO3A1, SLIT2, SLMAP, SMNDC1, SNAP25, SNX32, SOBP, SOCS2, SOD2, SORBS1, SP8, SPART, SPATA6, SPC25, SPTLC3, SRRM1, SSBP2, ST6GAL1, ST8SIA6, STAC, STEAP2, STEAP4, STK17B, STK39, STOX2, STXBP5L, SULF1, SVIL, SYNE4, SYNPO2, SYT16, TACC1, TARBP1, TARS1, TBC1D1, TBX4, TCF4, TCF7L1, TEAD1, TGFBR3, TGM4, THBS1, TIMP2, TJP1, TMEFF2, TMEM237, TMEM250, TMPO, TNC, TNFRSF19, TNFSF15, TNKS, TNS1, TNS4, TP53BP2, TPM1, TPM2, TPT1, TRIM22, TRIM29, TRIM36, TRIM5, TRPC1, TRPM8, TRPS1, TSC22D1, TSC22D3, TSPAN2, TTC22, TTC23, TTC28, TWIST1, TXNL1, UAP1, UBA7, UNC80, URB1, USPL1, UST, VCL, VEGFA, VPS36, VPS8, VSIG2, VSTM4, VWA5A, WDFY2, WFDC2, WLS, WNT2B, WSB1, WWP1, XBP1, XRCC2, YBX3, ZBTB20, ZCCHC24, ZCCHC9, ZDHHC11, ZDHHC14, ZFP36L1, ZMYND8, ZNF483, ZNF490, ZNF827, ZNF90
Column: 541353.f3.xlsx-supp_table1-Gene; 541353.f3.xlsx-supp_table2-Gene
Caption: Click here for additional data file

Paper: PMC3431106
